Paper: PMC12817234
Gene lists read by software from the paper's tables and supplementary files (Rummagene). Names were converted to human gene symbols, whatever the organism studied; row order is not kept.

Column: ADBI-10-e00710-s002.xlsx-Sheet1-CondiTION
Genes (38): ASXL1 BRINP3 CACNA1B CACNA1E CEBPA COL12A1 CROCC DNAH9 DNMT3A FCGBP FLT3 GBP4 IDH1 IDH2 KDM6A KIT KRAS MUC16 NPM1 NRAS PHACTR1 PHF6 PLCE1 PTPN11 PTPRT RAD21 RUNX1 SMC1A SMC3 SMG1 SPEN STAG2 SUZ12 TET2 TP53 TTN U2AF1 WT1

Column: ADBI-10-e00710-s004.xlsx-Sheet1-Gene
Genes (1247): ABCA10 ABCA4 ABCB11 ABCC3 ABCF1 ABCG4 ABL1 ABTB1 ACOXL ACSM2A ACSS3 ACTBL2 ACTL7A ACVR2B ADAM11 ADAMTS1 ADAMTS12 ADAMTS16 ADAMTS17 ADAMTSL1 ADCY10 ADCY3 ADCY5 ADGRA1 ADGRA2 ADGRA3 ADGRB1 ADGRF4 ADGRG4 ADGRG7 ADGRV1 ADNP ADSS2 AFDN AFF2 AFF4 AGBL2 AGXT2 AIFM1 AK9 AKAP12 AKAP13 AKAP5 AKR7A2 ALDH1A3 ALG13 ALG6 ALMS1 ALPK3 AMER2 AMOT ANK2 ANK3 ANKRD12 ANKRD13A ANKRD24 ANKRD26 ANKRD30A ANO2 ANO3 AP1G2 AP1M1 AP3S2 APOB AQP5 ARAP2 ARC ARHGAP18 ARHGAP35 ARHGAP40 ARHGAP5 ARHGEF1 ARHGEF10L ARHGEF11 ARHGEF19 ARHGEF28 ARHGEF4 ARHGEF5 ARHGEF6 ARID1A ARID2 ARID4B ARL3 ARMH3 ARSF ASB11 ASB15 ASPNAT ASTL ASXL1 ASXL2 ASXL3 ATF7IP ATG14 ATG16L1 ATG4C ATP10B ATP11B ATP1B4 ATP2A2 ATP2B2 ATP2B3 ATP2C1 ATP6AP2 ATP6V1C1 ATP6V1G3 ATRNL1 ATXN7L1 AURKB AURKC B3GALT5 B4GALNT3 BAAT BABAM1 BAIAP2L1 BBS12 BBS7 BCAN BCHE BCLAF1 BCO1 BCOR BCORL1 BECN1 BICRAL BLTP1 BLZF1 BMP10 BMP5 BMP6 BMPER BNC2 BOD1L1 BPTF BRCC3 BRINP3 BRMS1 BRPF1 BRS3 BRWD3 BSN BTBD16 BTD BUB1 BUB3 C1RL C3 C4BPB C5 C7 CACNA1B CACNA1E CACNA1G CACNA1S CACNA2D3 CACNA2D4 CADM2 CADM3 CADPS CAGE1 CALR CAMK1G CAMKK1 CAMKV CAMTA1 CAND1 CAPN6 CAPRIN2 CAPS CARD18 CASP10 CATSPER4 CATSPERT CBFB CBL CBX5 CBX7 CC2D2A CCBE1 CCDC150 CCDC171 CCDC180 CCDC186 CCDC24 CCDC32 CCDC60 CCL11 CCL16 CCL20 CCL21 CCNG2 CD109 CD320 CD70 CD74 CDC42 CDH16 CDH23 CDH24 CDH4 CDHR2 CDK11B CDON CEBPA CECR2 CELSR1 CELSR3 CENPF CENPN CEP170 CEP290 CFAP20DC CFAP300 CFAP54 CFAP61 CFAP77 CFB CFHR2 CGN CHD4 CHIC2 CHIT1 CHST6 CIART CIC CIMIP2A CKAP4 CLCN1 CLCN6 CLDN11 CLDN14 CLPX CLVS2 CMYA5 CNGA3 CNOT6 CNOT6L CNTLN CNTN5 CNTN6 CNTNAP4 CNTNAP5 COL12A1 COL19A1 COL22A1 COL25A1 COL27A1 COL2A1 COL5A3 COL7A1 COL9A1 COPS2 CORIN CPNE3 CR1 CRB1 CRISPLD1 CRISPLD2 CROCC CSF3R CSMD1 CSMD3 CSPG4 CSRNP2 CSTF2T CTCF CTNNA2 CTSG CUL1 CUL3 CUL9 CYLC1 CYP26A1 CYP4A22 CYP4F12 CYP4F2 DAAM2 DAB2 DAG1 DAOA DAXX DBX2 DCAF1 DCAF6 DCAF8 DCDC1 DCHS2 DCLK1 DCSTAMP DCT DCTD DDR2 DDX1 DDX17 DDX23 DDX41 DDX53 DDX60 DESI1 DEUP1 DHX32 DHX34 DIAPH2 DIO2 DIS3 DLC1 DLD DLX3 DMD DMRT3 DNAH10 DNAH11 DNAH3 DNAH5 DNAH9 DNAI1 DNAJC7 DNM2 DNMT1 DNMT3A DNMT3B DOCK1 DOCK10 DOCK2 DOCK4 DOCK5 DOCK8 DOCK9 DOK2 DOP1B DRD2 DROSHA DSCAM DST DUOXA2 DUSP1 DUSP26 DYNC1H1 DYNC2H1 DYNLT2 DYRK4 DYSF E2F8 ECM2 EDC4 EED EFCAB12 EFCAB6 EFL1 EGFL8 EGFLAM EGFR EHD2 EIF2D ELANE ELF1 ELF4 ELL ELMOD1 ELN ELOA2 ENC1 ENTPD1 EPB41L3 EPB41L5 EPGN EPHA10 EPHA2 EPHA3 EPHA8 EPHB1 EPPK1 ERICH6 ESCO2 ETF1 ETFRF1 ETV3 ETV6 EWSR1 EXD1 EYA4 EZH2 EZR FAM171A1 FAM47A FAM90A1 FANCC FANCI FANCM FAT1 FAT2 FAT4 FBN1 FBXO11 FBXO30 FCGBP FCHSD1 FEZF2 FGD6 FGL2 FILIP1 FKBP8 FKTN FLG FLRT1 FLRT2 FLT1 FLT3 FN1 FNDC1 FNIP2 FOXP1 FOXP4 FREM2 FRMPD3 FRYL FRZB FSD2 FZD1 G6PC1 GABBR1 GABRA4 GABRB1 GABRG2 GABRR1 GALNT17 GALNT18 GALNT2 GALNTL6 GANC GATA2 GATAD2B GBP1 GBP4 GCLM GCM2 GCN1 GDF10 GDPD4 GDPD5 GEMIN4 GIGYF2 GJB3 GJB4 GLI1 GLIS3 GLRA1 GNA15 GNAI2 GNB1 GNRHR GPATCH8 GPBP1 GPR101 GPR183 GPR6 GPRC5B GPRC6A GPX2 GRB10 GREM2 GRID1 GRIK2 GRIK3 GRIK4 GRK2 GRM3 GRM8 GRWD1 GSTK1 GSTM3 GTF3A GUCA2A GUCY2C GUCY2D GYG2 GZMB H3C4 HADH HCFC1 HCLS1 HCN1 HDAC2 HDAC3 HEATR4 HECW1 HELZ HERC1 HERC2 HIVEP1 HIVEP2 HK1 HLA-B HLA-DRB1 HMCN1 HNRNPK HNRNPUL1 HOOK3 HPS5 HSD17B1 HSD3B1 HSPA13 HSPA4 HSPB7 HSPG2 HTR5A HYAL4 HYDIN IDH1 IDH2 IFI44 IFT56 IGHMBP2 IGSF5 IGSF9B IKZF1 IKZF4 IL17RD IL32 IL36R ILDR1 ILRUN IMMP2L IMPG2 INTS13 IPO7 IQCN ISLR ITGA10 ITGAV ITGAX ITPR1 ITPR3 JAK3 JMJD1C KANSL1 KAT6B KATNAL2 KCNA4 KCNE3 KCNH2 KCNH5 KCNH8 KCNJ6 KCNK13 KCNN3 KCNQ2 KCNQ3 KCNT1 KCNT2 KCNU1 KDM2B KDM3B KDM6A KDM8 KDR KHDRBS3 KIAA1217 KIAA1549L KIDINS220 KIF1C KIF27 KIF2B KIT KLF15 KLHDC3 KLHDC7A KLHL12 KLHL18 KLHL2 KLK7 KLRK1 KMT2C KMT2D KNL1 KPRP KRAS KRT19 KRT20 KRT27 KRT79 KRTAP10-8 KRTAP24-1 KRTAP26-1 KSR2 LAMA1 LAMA2 LAMA3 LAMA5 LARP4B LARS1 LAS1L LCE1B LEO1 LIAT1 LILRB2 LIMA1 LIMS2 LMOD1 LNX1 LPA LRBA LRCH3 LRFN3 LRIF1 LRIG3 LRIT1 LRP1B LRP5 LRRC15 LRRC2 LRRC37B LRRC43 LRRC58 LRRFIP1 LRRTM2 LRWD1 LTA4H LTBP3 LUZP2 LZTS1 MAEL MAGEL2 MAGI1 MAGI3 MAP1B MAP2 MAP6 MAPK1 MAT1A MAU2 MAX MBOAT1 MBTPS1 MCHR2 MCM10 MDFI MDH1B MDM2 MECR MED12 MED14 MED21 MEFV MEGF10 MEPE METTL3 MEX3B MFN1 MFSD6 MGA MGAT4C MGAT5B MICAL2 MIER3 MMP25 MNDA MORC3 MPI MPL MPND MRE11 MROH2B MROH5 MSRB1 MST1 MST1R MTA2 MTCL1 MTCL3 MTMR3 MTMR8 MTUS2 MUC16 MUC17 MUC5B MUC6 MXRA5 MYB MYC MYCBP2 MYEOV MYF5 MYH14 MYH15 MYH6 MYLK MYLK2 MYO1F MYO3A MYO5B N4BP1 NAA15 NAE1 NAPSA NBEAL1 NCCRP1 NCKAP5 NCOA3 NCOA7 NEB NECAB2 NF1 NFKBIZ NID2 NIPSNAP1 NKRF NLRC4 NLRP11 NLRP8 NMNAT2 NMUR2 NOMO2 NONO NOTCH2 NOTCH2NLA NOX3 NPAS4 NPC1 NPM1 NPM2 NPNT NR2E1 NRAP NRAS NRCAM NRF1 NRK NRXN1 NRXN3 NTRK3 NTSR2 NUGGC NUMA1 NUP93 NWD2 NXF3 OBSCN OIT3 OLFML3 OPRM1 OR11H12 OR13H1 OR1J2 OR2AG1 OR2AJ1 OR2M2 OR2M3 OR2T10 OR2Y1 OR3A2 OR4B1 OR4C15 OR4Q3 OR51L1 OR51S1 OR52D1 OR52E8 OR5AR1 OR5AS1 OR5K3 OR5M1 OR5P2 OR5W2 OR6B2 OR7D4 OR8A1 OR8B12 ORAI1 OSBP2 OTOA OVGP1 OXA1L P2RY2 PA2G4 PABPC3 PARD3 PARP14 PARP2 PARP4 PAX3 PCDH1 PCDH11X PCDH15 PCDHA1 PCDHA4 PCDHA8 PCDHB1 PCDHB11 PCDHB16 PCDHB3 PCDHB6 PCDHGA10 PCDHGA3 PCDHGA5 PCDHGC4 PCLO PDC PDCD2L PDCL3 PDGFRA PDGFRB PDK4 PDS5B PDXDC1 PEAR1 PEX13 PGBD1 PGM3 PHACTR1 PHF6 PHIP PHLPP1 PI4KA PIK3CB PIP4P2 PIWIL4 PKD1L2 PKD2L1 PKHD1 PKHD1L1 PKIB PKNOX1 PLA2G2D PLA2G4C PLA2G4D PLCE1 PLCH2 PLCZ1 PLEC PLEKHG2 PLEKHH1 PLOD1 PLPP1 PLPPR1 PLPPR4 PLXND1 PMPCB POC1A POLA2 POLR2E POLR3B POM121C POM121L12 POSTN POU5F1 POU6F2 PPIC PPL PPP1R3A PPP1R9A PPP4R3A PRAMEF2 PRDM16 PRKAA2 PRKCG PRKD3 PRODH2 PRP4K PRPF3 PRPF8 PRR21 PRR23E PRUNE2 PRX PSG7 PSME4 PTAR1 PTCH1 PTPN11 PTPN14 PTPN5 PTPRE PTPRG PTPRN PTPRT PUS1 PXDNL PXYLP1 PYGO2 QRICH2 R3HCC1L R3HDM1 RAB11FIP1 RAB15 RAB17 RAB23 RAB25 RAB5IF RAD21 RALGAPA2 RAP1B RAP1GDS1 RAPGEF2 RASSF7 RASSF9 RBBP4 RBFOX2 RBKS RBM41 RBMX RCAN2 RCC2 REC114 RFC1 RFC3 RFX3 RFX4 RGL1 RIF1 RIMS1 RIN2 RIPOR1 RIT1 RNF213 RNF25 ROBO2 RP1 RPL32 RPL4 RPL9 RPS3A RPS6KA6 RSRC2 RTN4RL1 RUBCNL RUFY1 RUNX1 RUNX1T1 RYR1 RYR3 SACS SAGE1 SAP130 SAXO2 SBF2 SBSPON SCAF8 SCAND3 SCARA3 SCARA5 SCEL SCML2 SCN1A SCN3A SCTR SDK1 SDK2 SDR42E1 SECISBP2L SEL1L2 SELENBP1 SELPLG SEMA3A SEMA4A SEMA6D SENP7 SERPINA12 SERPINB12 SERPINB4 SETBP1 SETD2 SF3B1 SH2B3 SH3BP4 SH3TC2 SHANK1 SHC1 SHQ1 SHROOM2 SI SIDT2 SIGLEC1 SKOR1 SLAMF7 SLC12A1 SLC12A3 SLC13A1 SLC15A1 SLC16A14 SLC17A3 SLC17A7 SLC18A1 SLC18A2 SLC1A1 SLC24A3 SLC24A4 SLC25A52 SLC27A6 SLC2A9 SLC30A6 SLC37A2 SLC38A12 SLC38A6 SLC39A5 SLC43A1 SLC4A3 SLC51A SLC6A20 SLC7A13 SLC7A7 SLCO3A1 SLCO5A1 SLFNL1 SLITRK1 SLPI SLTM SMAD9 SMARCA2 SMC1A SMC3 SMC5 SMG1 SMOC2 SNCAIP SNED1 SNRNP200 SOHLH1 SON SORCS3 SOS1 SPACA1 SPAM1 SPATA21 SPATS2L SPDYA SPEG SPEN SPESP1 SPG11 SPHKAP SPMAP2 SPRR4 SPTLC2 SREBF2 SRRM2 SRSF6 SSC4D SSTR4 ST8SIA4 STAG2 STC2 STEAP1 STEAP2 STK32A STK33 STK36 STRC STRIP2 STRN STT3B STX3 STXBP5L SUDS3 SUGCT SULF1 SULT1B1 SULT1C2 SUMO2 SUPT20H SUPT5H SUZ12 SYNE1 SYNE4 SYNJ1 SYT1 SYT17 SYTL4 SYTL5 TACC2 TASOR2 TBC1D10A TBC1D2 TBC1D21 TBC1D32 TBC1D4 TBC1D8 TBC1D8B TBX15 TBX18 TCAF1 TCEAL6 TCEANC TCERG1L TCF4 TCHHL1 TCL1A TDRD10 TEK TEKT4 TENM3 TET1 TET2 TFAM TGFBI THOC5 THRAP3 THRB TJAP1 TJP1 TLCD3B TLE6 TLR4 TM9SF4 TMCO5A TMEM108 TMEM132C TMEM18 TMEM198 TMEM200A TMEM231 TMEM47 TMPRSS13 TMTC2 TMTC4 TNC TNNC2 TONSL TOP3B TP53 TP73 TPH1 TPO TPRG1 TPTE2 TRA2B TRABD2A TRAM1L1 TRIM24 TRIM45 TRIM48 TRIO TRIP4 TRNT1 TRO TROAP TRPC1 TRPC4AP TRPM3 TRPM4 TRPM8 TSHZ3 TSKS TSPAN2 TSPYL5 TTBK1 TTLL2 TTN TUBA1A TUBA3C TUBGCP6 TUFT1 TUSC3 TYRO3 U2AF1 U2AF1L4 U2AF2 UBE2R2 UBN2 UBP1 UNC45B UNC5B UPF1 UQCC1 UQCR10 USB1 USP11 USP24 USP34 USP48 USP6 USP9X VARS2 VASH1 VCAM1 VCAN VIPR1 VLDLR VPS13B VPS13C VPS13D VPS72 VWA3B VWCE WAC WAPL WDR27 WDR35 WEE1 WEE2 WIPF1 WLS WNK1 WNK3 WNK4 WRN WSCD1 WSCD2 WT1 XIRP1 XIRP2 XKR4 YEATS2 ZBED4 ZBTB33 ZBTB7B ZC3H18 ZC3HC1 ZFC3H1 ZFHX3 ZFHX4 ZFP42 ZFP69 ZMYND10 ZNF133 ZNF213 ZNF229 ZNF236 ZNF254 ZNF260 ZNF311 ZNF324B ZNF37A ZNF394 ZNF420 ZNF43 ZNF460 ZNF462 ZNF485 ZNF486 ZNF502 ZNF518B ZNF548 ZNF616 ZNF638 ZNF646 ZNF677 ZNF687 ZNF689 ZNF75D ZNF783 ZNF827 ZNF875 ZNF99 ZNRD2 ZPBP ZYG11A

Column: ADBI-10-e00710-s001.xlsx-ChIP_E3_mAgeAssociation-Unnamed_0
Genes (338): AFF1 AGO1 AGO2 ARHGAP35 ARID1B ARID2 ARID3A ARNT ASH1L ASH2L ATF2 ATF3 ATF4 ATF7 ATM BACH1 BATF BCL11A BCL3 BCOR BHLHE40 BMI1 BRCA1 BRD4 BRD9 CBFA2T2 CBFA2T3 CBFB CBX1 CBX2 CBX3 CBX5 CBX8 CC2D1A CCAR2 CDC5L CEBPB CHAMP1 CHD1 CHD4 CHD7 CLOCK COPS2 CREB1 CREB3L1 CREBBP CREM CTBP1 CTCF CUX1 DACH1 DEAF1 DNMT1 DPF2 E2F1 E2F4 E2F6 E2F7 E2F8 E4F1 EBF1 EED EGR1 EHMT2 ELF1 ELF4 ELK1 EMSY EP300 EP400 ESR1 ESRRA ETS1 ETV4 ETV6 EWSR1 EZH2 FIP1L1 FOS FOSL1 FOSL2 FOXA1 FOXA2 FOXK2 FOXM1 FOXP1 FUS GABPA GABPB1 GATA1 GATA2 GATA3 GATA4 GATAD2A GATAD2B GMEB1 HCFC1 HDAC1 HDAC2 HDAC3 HDAC6 HES1 HMBOX1 HNF1A HNF4A HNF4G HNRNPH1 HNRNPK HNRNPL HNRNPLL HNRNPUL1 HSF1 IKZF1 IKZF2 IRF1 IRF2 IRF3 IRF4 IRF5 JUN JUNB JUND KAT2B KAT8 KDM1A KDM4A KDM4B KDM5A KDM5B KLF16 KLF5 L3MBTL2 LCORL LEF1 MAFF MAFK MAX MBD2 MCM2 MCM3 MCM5 MCM7 MEF2A MEF2B MEF2C MEIS2 MGA MIER1 MITF MLLT1 MNT MTA1 MTA2 MTA3 MXI1 MYB MYBL2 MYC MYNN NANOG NBN NCOA1 NCOA2 NCOA3 NCOA4 NCOA6 NCOR1 NEUROD1 NFATC1 NFATC3 NFE2 NFE2L2 NFIB NFIC NFRKB NFXL1 NFYA NFYB NR0B1 NR2C1 NR2C2 NR2F1 NR2F2 NR2F6 NR3C1 NRF1 NSD2 NUFIP1 PAX5 PAX8 PBX3 PCBP1 PCBP2 PHB2 PHF20 PHF21A PHF8 PKNOX1 PLRG1 PML POLR2A POLR2G POU2F2 PRDM10 PRPF4 PTBP1 PYGO2 RAD21 RAD51 RB1 RBBP5 RBFOX2 RBM14 RBM15 RBM17 RBM22 RBM25 RBM34 RBM39 RCOR1 RELB REST RFX1 RFX5 RLF RNF2 RUNX1 RUNX3 RXRA SAFB SAFB2 SAP30 SETDB1 SIN3A SIN3B SIRT6 SIX4 SIX5 SKI SKIL SMAD1 SMAD2 SMAD5 SMARCA4 SMARCA5 SMARCB1 SMARCC2 SMARCE1 SMC3 SNRNP70 SOX13 SOX6 SP1 SPI1 SREBF1 SREBF2 SRF SRSF4 SRSF7 SRSF9 STAT1 STAT2 STAT3 STAT5A SUPT20H SUZ12 TAF1 TAF15 TAF7 TAF9B TAL1 TBL1XR1 TBP TBX21 TBX3 TCF12 TCF7 TCF7L2 TEAD4 TFAP4 THAP1 THRA TRIM22 TRIM24 TRIM28 TRIP13 U2AF1 U2AF2 UBTF USF1 USF2 WRNIP1 XRCC3 XRCC5 YY1 ZBED1 ZBTB1 ZBTB11 ZBTB2 ZBTB33 ZBTB40 ZBTB5 ZBTB7A ZBTB7B ZBTB8A ZEB1 ZEB2 ZFP91 ZFX ZHX1 ZHX2 ZKSCAN1 ZMIZ1 ZMYM3 ZNF143 ZNF184 ZNF207 ZNF217 ZNF24 ZNF274 ZNF280A ZNF282 ZNF316 ZNF318 ZNF384 ZNF407 ZNF444 ZNF507 ZNF512B ZNF574 ZNF579 ZNF592 ZNF639 ZNF687 ZNF8 ZNF830 ZSCAN29 ZZZ3

Column: ADBI-10-e00710-s005.xlsx-Sheet1-TF
Genes (171): AFF1 AGO1 ARID1B ARID2 ARNT ASH2L ATF2 ATF3 ATF4 ATF7 BACH1 BATF BCOR BHLHE40 BMI1 BRD9 CBFA2T2 CBFA2T3 CBX3 CC2D1A CEBPB CHAMP1 CHD4 CREB3L1 CREM CTBP1 CTCF CUX1 DACH1 DNMT1 DPF2 E2F6 EBF1 EED EGR1 EHMT2 ELF1 EP300 EP400 ESR1 ESRRA ETV6 EWSR1 EZH2 FOS FOSL1 FOSL2 FOXA1 FOXA2 FOXK2 GABPA GATA2 GATAD2A GATAD2B GMEB1 HDAC1 HDAC2 HES1 HMBOX1 HNF4A HNF4G HNRNPL IKZF1 IKZF2 JUN JUNB JUND KDM1A KDM4A KLF16 L3MBTL2 LEF1 MAFF MAFK MAX MEF2B MGA MIER1 MITF MLLT1 MNT MTA1 MTA2 MTA3 MXI1 MYC MYNN NBN NCOA1 NCOA3 NCOA6 NCOR1 NFATC3 NFE2 NFIC NFXL1 NR2F1 NR2F2 NR2F6 NRF1 NUFIP1 PHB2 PHF21A PKNOX1 POLR2A POLR2G PRDM10 PYGO2 RAD21 RAD51 RB1 RBFOX2 RBM39 RCOR1 RELB REST RFX1 RNF2 RUNX3 RXRA SIN3A SKIL SMARCA4 SMARCA5 SMARCB1 SMARCC2 SMARCE1 SMC3 SNRNP70 SOX6 SP1 SPI1 STAT3 STAT5A TAF1 TAL1 TBL1XR1 TBP TBX21 TCF12 TEAD4 TRIM22 TRIM24 TRIM28 USF2 WRNIP1 XRCC5 YY1 ZBTB2 ZBTB33 ZBTB40 ZBTB5 ZBTB7A ZEB2 ZFP91 ZFX ZMYM3 ZNF143 ZNF184 ZNF24 ZNF280A ZNF282 ZNF316 ZNF318 ZNF384 ZNF444 ZNF579 ZNF592 ZNF687 ZNF830 ZSCAN29
